Paper: PMC7479617
Gene lists read by software from the paper's tables and supplementary files (Rummagene). Names were converted to human gene symbols, whatever the organism studied; row order is not kept.

Column: 41597_2020_Article_636.nxml--GENE_Symbol
Caption: Twenty-five RNAs were reanalyzed to validate 24 messenger RNAs and **1**  qPCR Primer assays used for mRNA and miRNA validationAGPAT2ACTBANXA13APOBC3CDX1CFHCPS1CREB1CXCR5EIF4G2FUT9HIPK3HNF4GIL8KRT20MEG3MMP9MTTPMUC2POFUT1RUNX2SDHATFF3WDR1MIR103A1MIR146AMIR153–1MIR155MIR182MIR191MIR192MIR196BMIR19B1MIR204MIR215MIR340
Genes (24): FUT9, HIPK3, CFH, CXCL8, APOB, CXCR5, POFUT1, TFF3, MTTP, MMP9, SDHA, CREB1, MUC2, HNF4G, RUNX2, CDX1, AGPAT2, C3, CPS1, ACTB, EIF4G2, WDR1, KRT20, ANXA13
